Gene lists read by software from the paper's tables and supplementary files (Rummagene). Names were converted to human gene symbols, whatever the organism studied; row order is not kept.

Genes (1075): CAT, FOLR2, CPN2, ALDH6A1, GLUD1, MEFV, COMT, CYP2E1, ADH6, ABT1, TENM1, CDHR2, DNALI1, ALPK3, BATF, SSR2, NPC1L1, RELN, MYRIP, CD69, PDGFRA, KBTBD11, CHAF1B, RAN, COL4A2, IL33R, DONSON, IRAK1, LCK, FIRRM, CYP4F2, HAO1, MTHFD1, ID4, TREH, CYRIB, JPT1, CIITA, RRM1, COPE, MUC6, ECM1, TFPI2, GLRX, LECT2, NDUFA7, PBK, CD160, RETREG1, DLGAP5, SORL1, ALDOA, LCE2B, MAN1C1, TP53I3, BBOX1, SLC1A2, PEG10, ADH1B, PLG, AAAS, SRD5A3, PIK3C2G, HPGD, KLHL12, EXPH5, FMO3, IGFALS, POU3F2, CDCA3, MNS1, ACSL4, AOX1, ACSM3, ZBTB6, PTPRB, LYVE1, PLIN1, NABP2, PEMT, CD163, MT1E, FCN2, S100P, SLC46A3, GINS2, ANGPTL3, KLHL2, ZG16, TMOD3, FNBP1L, OGDHL, SLC23A2, PDGFRL, RADX, GSTA1, GHSR, MFAP4, NPHS2, ZFP37, ZNF696, NF2, RNF144A, TCF21, FAM13A, ZNF3, GRIN2D, GAS1, ANK3, CCL19, FANCG, THBS1, TRDN, HPR, KIF23, FMO5, SAC3D1, H2AZ1, PCK1, TMEM100, RAB17, RAB23, ADGRG6, KIF14, NT5DC2, CLGN, AGXT, ST3GAL6, ADGRE1, APBA2, CILK1, ANKEF1, NSUN6, CXCR2, LDB2, CENPM, EXOC5, EPHA3, PAMR1, BCAT1, APBA1, ZCWPW1, GRHPR, ARG1, SLC37A1, CD1D, MASP2, AP1M2, MARK4, PVALB, FETUB, ETV4, EGR1, LAMA2, PRCC, ZCCHC24, ASPM, PARPBP, CUL9, GHR, CTSO, ANXA10, SMAD6, POGK, CYP27A1, TFPI, RBP1, HPX, ARHGAP4, HCLS1, NUP62, CYP2C9, INTS8, POLR2K, GNMT, C6, MDK, E2F8, KRI1, MASP1, SLC10A3, HGD, MFSD6, ADRA1A, EHD3, ACACA, SERPING1, CD8A, RCAN1, GTPBP2, AKR1D1, TUBG1, GNA14, CHD3, DPP3, EVI2B, SUSD4, FHL5, IHH, LAPTM4B, AURKB, AACS, MS4A5, ALDH1A3, DCTPP1, CDC25C, CCL2, XYLT2, SNRPD1, ZFYVE26, IL1RAP, KIF4A, EXOG, FKBPL, ASAP3, DTL, VNN1, LHX2, STAB2, ZNF157, AASS, CA9, MPPED1, PLPP3, PGAM2, FOXRED2, XK, PRUNE1, SENP7, SLC35E3, SLCO1B1, ENO3, SLC6A6, AKR7A3, SMARCAL1, NTF3, RIDA, LSM14B, DUSP9, CAD, COL4A1, SERPINH1, RND3, ECHS1, DACH1, GINS1, NR1I2, CHI3L1, CYP3A43, TWSG1, GMFG, CXCL2, ADAM15, GPR65, CYFIP2, ABAT, AKIP1, CBR4, MEP1A, MGAM, HMGCS2, YJU2, CXCL14, GCDH, IL33, RCN2, G6PD, ADAMTSL3, CCL25, ITGB1BP1, HS2ST1, NQO1, ACAT1, RTL8A, CKS2, NDRG1, LAMA3, GRAMD1C, RRM2, FBLN5, IGFBP4, CIDEB, CLEC1B, ERCC2, NPY1R, MPDZ, MAPK1, ALDOB, POPDC3, MCM4, MMP1, ADAMTSL2, JCHAIN, TTLL1, CENPU, DNMT3L, TAGLN2, FNDC4, ABCA6, PDK1, SQLE, SCN2A, FMO4, ABCC2, FBXO17, TOP6BL, WFDC1, APCS, GYS2, PLCB1, EHHADH, TDO2, ATAD2, F9, PAFAH1B3, TCFL5, C4BPA, C1RL, G0S2, PINK1, MME, DSN1, AOAH, TTK, MMP11, HMGN1, TFR2, SARDH, SPN, CDC20, GLYAT, ZNF532, UGT2B28, HSD11B1, PRG2, CKAP2, WSB2, IL18RAP, SLC17A3, GMDS, ECT2, MYC, KLRB1, PAK1IP1, MYCN, OTC, TMC5, LY6E, SLC28A1, ACAA2, CST7, HGFAC, EPHA2, ASNS, PPIH, RNF41, BLMH, PLK4, ACSM5, GABARAPL1, EXOC3, TAT, PLVAP, LGALSL, FYN, CYP2C8, SPTBN2, SMC4, NOL8, SLC10A1, RUNDC3B, MPC1, DAO, ASPH, ALDH8A1, ETFDH, HELLS, CNNM4, BTBD2, ZWILCH, MSH2, GCGR, ZFHX3, DOCK2, TYMS, FHL1, PRC1, CDC37L1, TEK, CHCHD3, CWF19L1, ZNF706, IMPDH2, MCM5, CYP2C19, PAK1, LCP2, GNAL, ALLC, KCND3, ATP1A1, CEP55, PON1, FABP5, CCNF, BDH1, LRRC42, PBLD, ABHD6, ARL4A, SHARPIN, KCNJ8, CCR1, VRK1, ENPEP, ETNPPL, TSKU, FOXO1, ACADSB, CDK1, MT1G, TPD52L2, KAZN, PRIM1, DIRAS3, CCDC144A, LILRB2, PHF21A, CCL4, DBH, SLC2A2, SHCBP1, ALDH2, GINS3, ADCK2, TIPIN, IGFBP6, LMNB1, UBE2M, ABCB11, USP1, GMNN, STARD5, MTTP, ABCB4, AGTR1, PTGS2, LIFR, RRP9, RPL39L, ESR1, WDR46, ZNF74, MARCO, FER, MBL2, KDM8, SHBG, IFIT1, MT1X, PKM, SMPX, MBNL2, OLFML3, ACAA1, KCNAB1, RHBDD3, F12, HAGH, HJURP, AGBL5, SPC25, SULT2A1, TRIM22, OR1E1, EMC9, STIP1, FGFR2, FAP, LCAT, ANKZF1, PRIM2, PTGIS, MT1M, ACLY, SERPINA10, TK1, GADD45G, BGN, REG3A, NCAPG, F13B, APOL1, CRISPLD2, DKK1, E2F5, SLC22A1, CCT6A, ASPA, BARD1, NUP62CL, NASP, CBLC, FANCF, FOS, COLEC11, CRHBP, CPS1, AR, FCMR, MT2A, GNE, PTGFR, CKAP4, MYO1F, MXRA5, CYP4F3, FBP1, SDC3, ASRGL1, SP1, PIK3C2B, AQP9, C17orf75, COL15A1, ADIRF, NEB, SERPINB9, PTPN22, TRIM16, HMOX1, TRMT2A, P3H2, RGN, CES2, HAMP, DPYS, SF3A2, MAT1A, GREM2, SERPINI1, NXF3, LYSET, PTTG1, RGS5, LAG3, IL1RN, BCL9, USP39, CEP131, SATB1, PXDC1, ABLIM3, DGCR2, FPR1, PIGC, NCLN, AURKA, GADD45B, SERPINA4, NDRG2, PDE9A, GPR6, HIC2, DNASE1L3, SAMSN1, KNOP1, S100A8, INAVA, SERPINF2, ID1, SULT1C2, CYP2J2, SNX17, CDK5, CPT2, FCN3, ADH1C, NUP155, IL7R, SC5D, NCAPH, ALPL, RAD51AP1, RRS1, H2BC12L, HSD17B2, FEZ1, PCDH9, CD247, RALY, LST1, CDKN2C, ZNF580, PHC1, HP, SCUBE3, PCTP, PCOLCE, COX7A1, EZH2, KLRF1, C8B, NUDT1, GZMK, PCLAF, CBX1, ZFP36, SLCO1B3, DPT, PFDN4, KCNMB3, H2BC17, AFP, ACSL5, ORC6, LILRB5, RRAGD, ADD2, PLAAT3, TRAT1, UBE2C, F2, LEF1, KNG1, GPATCH1, C8A, ALDH1L1, VIPR1, KNTC1, CASP4, MNAT1, DTYMK, ZMAT5, DNAJB6, PTDSS2, P2RY13, GCNT3, IL13RA2, CDC6, COMP, ACOX1, OAT, IGFBP2, DHTKD1, IRAK3, CYP1A2, RASAL2, CYP4F12, GGT5, PON3, TCIM, UPK3A, FGF16, C1QB, PRKG1, CENPE, CENPF, DLG5, TMPO, ZC3H13, GBA3, TTC39A, FTCD, FCGR2B, HAO2, DUOX2, EDNRB, CBX5, CCNB2, SLC2A8, DIO1, C1R, DNAJC12, GOLPH3L, TTC38, IGF1, GZMH, SOAT2, GPD1, PHLDA1, ASIC1, ZGPAT, IL10RA, ADK, TMEM156, DCN, PRG4, CHST4, KRT16, SLC6A8, ZFPM2, NUSAP1, RAD54B, MCOLN3, APOF, PYGB, BHMT, ANGPT2, MAD2L1, CCN1, CNIH4, APOL2, ILF2, ADGRE2, PLCE1, KCNE5, GBP1, ALAD, RAB38, CPEB3, CD55, CD300A, HMGB2, LMNB2, PFKFB1, FGL2, CA2, ECM2, TOP2A, ABCA8, KIF11, SLC38A12, CDKN2A, ANO1, NAT2, H2AX, TOP3B, FOSL1, IL18R1, CNGA1, HTR1A, CDA, CDYL, PIN1, CCNE1, CWH43, HYAL1, AKAP12, SV2B, MYBL2, PECR, GSTZ1, BANK1, PDK4, ALAS1, BDH2, CYP2A6, CCL21, PODXL2, STEAP3, RACGAP1, RIPK4, TTR, MS4A6A, KIF20A, FGF13, ASPN, TBXAS1, SMC2, HMGCL, RIBC2, PSPH, GSTA3, MPV17, TACSTD2, LUM, TMEM106C, SLC22A7, ZWINT, NCF1, MT1HL1, HBB, HSPB1, PDE4B, AGPAT4, CD244, BCKDHB, CDKN3, KIF18A, KCNN2, PLAC8, SLC1A1, AKR1C3, COBLL1, PDE2A, N4BP2L1, CCL20, GCKR, SLC47A1, SPAG4, MCM6, ERCC6L, TKT, PRAF2, SLC4A2, NUP93, SYNE1, MYL10, ECHDC3, PKN1, ZNF385D, CYP2C18, CD24, BTBD3, AOC3, ACSL1, ASL, C7, NMRK1, MNX1, ENPP1, SRD5A1, ACOX2, SDS, CGREF1, GYPC, TNFSF14, HSD17B6, CCL16, DLC1, IGF2BP3, HK2, VSIG4, ALG12, MT1F, UGT2B15, YKT6, DCXR, HTRA2, DNAJC10, LPA, PRSS53, F11, ARRB2, CRLF2, KPNA2, PTPN13, CYP1A1, IGK, VNN2, FKBP11, NECAB2, FKBP10, MAGEA6, IGFBP3, BHMT2, SLC17A2, MCM3, CYP2B6, ANKRD55, SOCS2, CA5A, C9, CFP, CD4, F8, CFHR5, FOXE1, SCGN, P3H4, CFD, GREB1, MSRA, AKR1B10, MCM2, RFC4, ITIH1, CFHR2, SLC6A12, CDCA8, SPINK1, GIT2, SPP1, ESM1, LAGE3, ACADL, CDK4, FOXM1, HPD, NPR3, COLEC10, CYP3A4, SCRIB, CYP39A1, SEC14L2, FOSB, PLXNC1, GPC3, SLC27A5, HLF, LIPC, ID3, PRR7, IGSF3, DNAJC6, ADH1A, BCHE, PPCDC, AIF1, LGSN, FXYD1, C1S, GPM6A, SOX4, NKG7, TBCD, GLS2, KLKB1, RNF125, COL4A5, NRAS, CD320, ANGPTL4, RGP1, H2BC9, FAM149A, UPB1, CIZ1, CLEC4M, CYP4A11, PLSCR4, PTH1R, GFI1B, ZNRD2, TKFC, ZBED8, STEAP4, MMP12, COL14A1, CD14, KMO, PRODH2, BRD3OS, SLC39A6, HMGA1, DHODH, SLC9D1, COL5A3, SERPINC1, SLC27A2, AFM, AXL, BUB1B, SETDB1, ROBO1, APOA4, CBX4, CETP, APOA1, RDH16, SPP2, COPS7B, RUVBL2, MUC13, NR1I3, PROC, ANO10, SPATA6L, STMN1, GPSM2, BUB1, AZGP1, CFHR4, ENTREP3, GSTM1, CYP26A1, CXCL12, A2M, ASS1, LYZL6, CDH19, GINS4, SLC39A2, TRAF2, CEP295, PRMT5, ADAMTS1, MMRN1, PPL, OIP5, SNRPC, ITIH4, NUP43, GDNF, GIMAP6, H2AC17, SLC38A4, LOX, NVL, PDIA6, E2F6, CSAD, ACD, NDC80, EPHX2, DSCC1, TBCC, MELK, NFE2, MLLT11, ASGR1, CD5L, CBX8, APOM, TPX2, KIFC1, ENAH, RCL1, SERPINE1, PAIP2B, SMYD5, GPT, SRPX, UBE2S, ZNF184, ATP13A2, PCK2, MLST8, CDC45, ADRB2, MGA, SMYD3, RFX5, ALDH1B1, DUSP4, SSX1, CSPG5, FEN1, C1QTNF1, CCNB1, ECHDC2, PROZ, HRG, WDR18, GFOD2, SLC75A1, PCSK1N, NDRG3, SRD5A2, MOGAT2, PTPRC, HAAO, NGFR, STK39, SVEP1, GAL3ST1, MPHOSPH9, POLE2, CYP2A7, TPM2, GCH1, CHAF1A, CCL23, PES1, SPDL1, MRC1, REXO4, ZNF165, ANG, DCLRE1B, SULT1A1, IGF2BP2, SLC16A4, NOL12, CYP3A7-CYP3A51P, MCM10, CDO1, GPR20, CTH, KIF18B, TACC3, EHMT2, CHEK1, MT1H
Column: 41598_2026_50598_MOESM1_ESM.xlsx-GSE60502-Unnamed_0; 41598_2026_50598_MOESM1_ESM.xlsx-GSE60502-Unnamed_0

Paper: PMC13284384
